Paper: PMC4203858
Source: Rummagene, which extracts columns of genes from supplementary tables. Genes are given as human symbols even where the study used another organism, and not in the table's order.

Column: v1.xml-Table_1-Gene_symbol
Genes (26): A2M, ALB, AMBP, AMY2A, ATP4B, CEL, CELA1, CELA2A, CFB, CLDN6, CPA1, CTSE, DNASE1, FGG, HHEX, INS, KNG1, MNX1, PAX6, PDIA2, PRSS2, SOX2, STARD10, TBX2, TF, XBP1

Column: v1.xml-Table_2-Gene_symbol
Genes (24): BTG1, CBLB, CDK17, CITED2, CLDN4, FGFR4, FZD10, GJC1, HES3, ICA1, KIRREL2, MDK, MLEC, NR5A2, PDCD4, PLXNB1, PLXND1, RBPJ, REEP5, RND1, STXBP6, TENT5C, TRIM66, URB2
